Paper: PMC9351903
Source: Rummagene, which extracts columns of genes from supplementary tables. Genes are given as human symbols even where the study used another organism, and not in the table's order.

Column: medi-101-e29573-s001.xlsx-Sheet1-Unnamed_1
Genes (240): ABCC1, ACO1, ACSF2, ACSL3, ACSL4, ACVR1B, AGPAT3, AIFM2, AKR1C1, AKR1C2, AKR1C3, ALB, ALOX12, ALOX12B, ALOX15, ALOX15B, ALOX5, ALOXE3, ANGPTL7, ANO6, ARRDC3, ASNS, ATF3, ATF4, ATG13, ATG16L1, ATG3, ATG4D, ATG5, ATG7, ATM, ATP5MC3, ATP6V1G2, AURKA, BACH1, BAP1, BECN1, BID, BMAL1, BNIP3, BRD4, CA9, CAPG, CARS1, CAV1, CBS, CD44, CDKN1A, CDKN2A, CDO1, CEBPG, CHAC1, CHMP5, CHMP6, CISD1, CISD2, CS, CXCL2, CYBB, DDIT3, DDIT4, DNAJB6, DPP4, DRD4, DRD5, DUOX1, DUOX2, DUSP1, EGFR, EGLN2, EIF2AK4, EIF2S1, ELAVL1, EMC2, ENPP2, EPAS1, FADS2, FANCD2, FBXW7, FH, FLT3, FTH1, FTL, FTMT, G6PD, GABARAPL1, GABARAPL2, GABPB1, GCH1, GCLC, GDF15, GLS2, GOT1, GPT2, GPX2, GPX4, HAMP, HAVCR1, HBA1, HELLS, HERPUD1, HIC1, HIF1A, HILPDA, HMGB1, HMOX1, HNF4A, HRAS, HSD17B11, HSF1, HSPA5, HSPB1, IDH1, IFNG, IL33, IL6, IREB2, ISCU, JDP2, JUN, KEAP1, KLHL24, KRAS, LAMP2, LONP1, LPCAT3, LPIN1, LURAP1L, MAFG, MAP1LC3A, MAP3K5, MAPK1, MAPK14, MAPK3, MAPK8, MAPK9, MIOX, MT1G, MT3, MTDH, MTOR, MUC1, MYB, NCF2, NCOA4, NF2, NFE2L2, NFS1, NGB, NNMT, NOS2, NOX1, NOX3, NOX4, NOX5, NQO1, NRAS, OTUB1, OXSR1, PANX1, PCK2, PEBP1, PGD, PHKG2, PIK3CA, PLIN2, PLIN4, PML, PRDX1, PRDX6, PRKAA1, PRKAA2, PROM2, PSAT1, PTGS2, RB1, RELA, RGS4, RIPK1, RPL8, RRM2, SAT1, SCD, SCP2, SELENOS, SESN2, SETD1B, SIRT1, SLC1A4, SLC1A5, SLC2A1, SLC2A12, SLC2A14, SLC2A3, SLC2A6, SLC2A8, SLC38A1, SLC3A2, SLC40A1, SLC7A11, SLC7A5, SNX4, SOCS1, SP1, SQSTM1, SRC, SRXN1, STAT3, STEAP3, STMN1, TF, TFAP2C, TFR2, TFRC, TGFBR1, TLR4, TMBIM4, TNFAIP3, TP53, TP63, TRIB3, TSC22D3, TUBE1, TXNIP, TXNRD1, UBC, ULK1, ULK2, VDAC2, VEGFA, VLDLR, WIPI1, WIPI2, XBP1, YWHAE, YY1AP1, ZEB1, ZFP36, ZFP69B, ZNF419

Column: medi-101-e29573-s001.xlsx-Sheet1-Unnamed_3
Genes (240): ABCC1, ACO1, ACSF2, ACSL3, ACSL4, ACVR1B, AGPAT3, AIFM2, AKR1C1, AKR1C2, AKR1C3, ALB, ALOX12, ALOX12B, ALOX15, ALOX15B, ALOX5, ALOXE3, ANGPTL7, ANO6, ARRDC3, ASNS, ATF3, ATF4, ATG13, ATG16L1, ATG3, ATG4D, ATG5, ATG7, ATM, ATP5MC3, ATP6V1G2, AURKA, BACH1, BAP1, BECN1, BID, BMAL1, BNIP3, BRD4, CA9, CAPG, CARS1, CAV1, CBS, CD44, CDKN1A, CDKN2A, CDO1, CEBPG, CHAC1, CHMP5, CHMP6, CISD1, CISD2, CS, CXCL2, CYBB, DDIT3, DDIT4, DNAJB6, DPP4, DRD4, DRD5, DUOX1, DUOX2, DUSP1, EGFR, EGLN2, EIF2AK4, EIF2S1, ELAVL1, EMC2, ENPP2, EPAS1, FADS2, FANCD2, FBXW7, FH, FLT3, FTH1, FTL, FTMT, G6PD, GABARAPL1, GABARAPL2, GABPB1, GCH1, GCLC, GDF15, GLS2, GOT1, GPT2, GPX2, GPX4, HAMP, HBA1, HELLS, HERPUD1, HIC1, HIF1A, HILPDA, HMGB1, HMOX1, HNF4A, HRAS, HSD17B11, HSF1, HSPA5, HSPB1, IDH1, IFNG, IL33, IL6, IREB2, ISCU, JDP2, JUN, KEAP1, KLHL24, KRAS, LAMP2, LONP1, LPCAT3, LPIN1, LURAP1L, MAFG, MAP1LC3A, MAP3K5, MAPK1, MAPK14, MAPK3, MAPK8, MAPK9, MIOX, MT1G, MT3, MTDH, MTOR, MUC1, MYB, NCF2, NCOA4, NF2, NFE2L2, NFS1, NGB, NNMT, NOS2, NOX1, NOX3, NOX4, NOX5, NQO1, NRAS, OTUB1, OXSR1, PANX1, PCK2, PEBP1, PGD, PHKG2, PIK3CA, PLIN2, PLIN4, PML, PRDX1, PRDX6, PRKAA1, PRKAA2, PROM2, PSAT1, PTGS2, RB1, RELA, RGS4, RIPK1, RPL8, RRM2, SAT1, SCD, SCP2, SELENOS, SESN2, SETD1B, SIRT1, SLC1A4, SLC1A5, SLC2A1, SLC2A12, SLC2A14, SLC2A3, SLC2A6, SLC2A8, SLC38A1, SLC3A2, SLC40A1, SLC7A11, SLC7A5, SNX4, SOCS1, SP1, SQSTM1, SRC, SRXN1, STAT3, STEAP3, STMN1, TAFAZZIN, TF, TFAP2C, TFR2, TFRC, TGFBR1, TLR4, TMBIM4, TNFAIP3, TP53, TP63, TRIB3, TSC22D3, TUBE1, TXNIP, TXNRD1, UBC, ULK1, ULK2, VDAC2, VEGFA, VLDLR, WIPI1, WIPI2, XBP1, YWHAE, YY1AP1, ZEB1, ZFP36, ZFP69B, ZNF419
